Gene lists read by software from the paper's tables and supplementary files (Rummagene). Names were converted to human gene symbols, whatever the organism studied; row order is not kept.

Genes (12): RPL19, STX5, IGFBP7, YWHAZ, IGFBP1, IGFBP3, THRB, IGFBP4, IGFBP5, IGFBP2, IGFBP6, IGF2
Column: CPH4-15-e70028.nxml-TABLE_1-Gene_ID

Paper: PMC12281263
